Paper: PMC10793679
Source: Rummagene, which extracts columns of genes from supplementary tables. Genes are given as human symbols even where the study used another organism, and not in the table's order.

Column: KGMI_A_2295445_SM1980.xlsx-8-Colonic_and_Ileal_Biomarkers
Genes (45): SLC15A1, SFN, APOA1, SLC5A1, SLC6A20, SLC2A2, SLC16A1, SFXN3, CEACAM7, DPP4, SI, SERPINA1, CA2, CA4, SLC7A9, CHRFAM7A, MME, ALPI, APOB, MTTP, AADAC, MUC4, ENPEP, CYBRD1, CYP3A4, CA12, ADORA2B, MAOB, LEFTY1, CD177, ALDOB, SLC7A7, FXYD3, ACE2, APOA4, GPD1, DNASE1, CD24, PDZK1, IL1R2, TM4SF4, APOC3, KCNJ13, ABCG5, CCL25

Column: KGMI_A_2295445_SM1980.xlsx-9-Unnamed_1
Genes (14): DUSP4, FAM25A, IL1RN, C1QTNF9, INHBA, NMUR2, CXCL8, MMP10, KRT17, ANXA1, FOSL1, LAMC2, KLK10, PKD1L2
